Gene lists read by software from the paper's tables and supplementary files (Rummagene). Names were converted to human gene symbols, whatever the organism studied; row order is not kept.

Genes (5): ATP5PF F2 F3 F5 F7
Column: molecules-26-07464.nxml--Sample
Caption: in sample F6. A linear relationship between r3 and time can be found in **Table 3**  Experimentally-determined Ostwald ripening and coalescence rate for a series of ZBEO nanoemulsionsF1F2F3F4F5F6F7

Paper: PMC8707892
